Paper: PMC6478540
Gene lists read by software from the paper's tables and supplementary files (Rummagene). Names were converted to human gene symbols, whatever the organism studied; row order is not kept.

Column: nihms-1518915.nxml--Locus_in_nearest
Caption: loci showed BMI associations in both samples (p≤0.05 after conditioning on the established SNP, **Table 4**)  Additional SNPs independent of the lead SNPs in 7 of 98 established BMI loci associated with BMI in an expanded population-based study of American IndiansRS#ZFP64PGPEP1TCF7L2CADM1CLIP1EHBP1
Genes (14): FIGN, NLRC3, TCF7L2, LMX1B, ADCY9, TMEM18, TAL1, CALCR, FTO, CREB1, PRKD1, PTBP2, GNPDA2, ZFP64

Column: nihms-1518915.nxml--Locus
Genes (6): ZFP64, CADM1, PGPEP1, CLIP1, EHBP1, TCF7L2
